Paper: PMC10265900
Gene lists read by software from the paper's tables and supplementary files (Rummagene). Names were converted to human gene symbols, whatever the organism studied; row order is not kept.

Column: 12920_2023_1558_MOESM3_ESM.xlsx-Sheet1-Table_S3_The_multivariate_Cox_regression_analysis
Caption: calculate the risk score, patients with no survival information and survival time less than **3**  Additional file 3: Table S3. The multivariate Cox regression analysis
Genes (7): BIRC5, CCR3, GAL, GLP1R, IL17B, MAPT, NR0B1

Column: 12920_2023_1558_MOESM1_ESM.xlsx-Sheet1-Table_S1_Difference_analysis_between_normal_and_tumor_groups_of_LIHC
Caption: The overall process of the study is shown in Fig. **1**  Additional file 1: Table S1. Difference analysis between normal and tumor groups of LIHC
Genes (1588): AADAT, ABCB5, ACAN, ACKR5, ACP4, ACSBG2, ACSL4, ACSM3, ACTL8, ACTN2, ADAM11, ADAM23, ADAMDEC1, ADAMTS13, ADAMTS16, ADAMTS18, ADAMTS20, ADCY8, ADGRB2, ADGRE1, ADGRG4, ADGRG7, ADH4, ADIG, ADM2, ADRA1A, ADRA1D, ADRA2B, ADRA2C, AFF2, AFP, AGBL4, AGR2, AIRE, AKAP14, AKR1B10, AKR1B15, ALDH3A1, ALOX15B, ALPI, ALPK3, ALX1, ALX3, AMBN, AMH, AMHR2, AMPD1, ANGPTL6, ANKFN1, ANKRD30A, ANKRD33, ANKRD34B, ANKRD55, ANKRD65, ANKRD7, ANKS1B, ANLN, ANO2, AOC1, AP1M2, APELA, APLN, APLP1, APOF, AQP10, AQP8, ARFGEF3, ARHGAP11A, ARHGAP40, ARHGEF39, ARID3A, ARX, ASB15, ASB16, ASCL5, ASF1B, ASIC1, ASPG, ASPHD1, ASPM, ASPNAT, ATP13A4, ATP4A, ATP6V0D2, AURKA, AURKB, AVPR1A, AXIN2, B3GALT1, B4GALNT1, B4GALNT2, B4GALNT4, BAIAP2L2, BANF2, BCAN, BCAS1, BCO2, BDKRB1, BECN2, BEST4, BEX2, BFSP2, BHLHA9, BICDL1, BIRC5, BLM, BMP10, BMP5, BMP7, BMPER, BNIP5, BPIFA1, BPIFA2, BPIFB2, BPIFB4, BPIFB6, BRDT, BRINP3, BRSK2, BSND, BTNL3, BTNL8, BUB1, BUB1B, C12orf56, C12orf75, C14orf180, C19orf67, C19orf81, C1QL1, C1QL4, C1QTNF3, C20orf144, C20orf204, C21orf58, C4orf54, C5orf34, C5orf46, C5orf58, C7, C9, C9orf57, CA10, CA12, CA4, CA8, CA9, CABYR, CACNA1B, CACNA1E, CACNA1G, CACNA1I, CACNA1S, CACNB4, CACNG1, CACNG4, CAGE1, CALCA, CALN1, CALY, CAMK2N2, CAMKV, CAP2, CAPN11, CAPN13, CAPN14, CAPN8, CAPN9, CARD18, CASKIN1, CASP14, CBX2, CBY2, CCBE1, CCDC170, CCDC185, CCDC187, CCDC196, CCDC197, CCDC28B, CCDC78, CCKBR, CCL23, CCL25, CCL26, CCN1, CCNA2, CCNB1, CCNB2, CCNE1, CCNE2, CCNF, CCNO, CCR3, CD109, CD24, CD34, CD5L, CDC20, CDC20B, CDC25A, CDC25C, CDC45, CDC6, CDC7, CDCA2, CDCA3, CDCA5, CDCA7, CDCA8, CDH10, CDH12, CDH13, CDH16, CDH17, CDH18, CDH19, CDH22, CDH24, CDH7, CDH8, CDH9, CDK1, CDK5R2, CDKN2A, CDKN2C, CDKN3, CDT1, CDX2, CEACAM20, CEACAM5, CEACAM7, CEL, CELA3A, CELA3B, CELF3, CELSR3, CEMIP, CEND1, CENPA, CENPE, CENPF, CENPI, CENPK, CENPL, CENPM, CENPU, CENPW, CEP55, CERS1, CETP, CFAP107, CFAP144, CFAP276, CFAP61, CFP, CHAF1B, CHGA, CHGB, CHODL, CHP2, CHRM2, CHRNA3, CHRNB4, CHRND, CHST5, CHST6, CIB3, CIP2A, CKAP2L, CKB, CKMT1A, CKMT1B, CLCN1, CLCNKA, CLDN18, CLDN19, CLEC1B, CLEC2L, CLEC4G, CLEC4M, CLPS, CLPSL2, CLSPN, CLTRN, CLVS1, CLVS2, CMKLR2, CNDP1, CNFN, CNGB3, CNNM1, CNR1, CNTNAP4, CNTNAP5, COCH, COL11A1, COL15A1, COL22A1, COL24A1, COL25A1, COL2A1, COL6A6, COL7A1, COL9A1, COLEC10, COLEC12, COMP, CORIN, COX4I2, COX7B2, COXFA4L2, COXFA4L3, CPA1, CPA2, CPA5, CPA6, CPEB3, CPED1, CPLX2, CPNE7, CPXM1, CR1, CRABP1, CREG2, CRHBP, CRIP3, CRIPTO, CRIPTO3, CRISP2, CRLF2, CRYBA2, CRYBG2, CSAG1, CSAG2, CSAG3, CSF3, CSMD1, CSMD2, CSMD3, CSN2, CSPG4, CSPG5, CSRNP1, CST1, CST2, CST4, CSTL1, CT47B1, CT55, CT83, CTAG2, CTHRC1, CTNNA2, CTNNA3, CTNND2, CTSV, CTXN1, CWH43, CXCL12, CXCL14, CXCL17, CXCR1, CXCR2, CYP17A1, CYP19A1, CYP1A2, CYP26A1, CYP2B6, CYP2C19, CYP2C8, CYP2W1, CYP39A1, CYP4A11, CYP4A22, DACH1, DACH2, DAND5, DAPL1, DBH, DCAF12L2, DCAF4L1, DCAF4L2, DCAF5, DCAF8L1, DCAF8L2, DCC, DCN, DCST1, DCX, DDN, DDX53, DEFA3, DEFB132, DEPDC1, DEPDC1B, DGKI, DGKK, DHRS7C, DIAPH3, DIO2, DIPK2B, DIRAS1, DIRAS3, DISP3, DKK1, DKK4, DLGAP5, DLK1, DLL3, DLX1, DLX2, DLX3, DLX4, DLX5, DLX6, DMBT1, DMBX1, DMC1, DMKN, DNAH12, DNAH8, DNAJC5G, DNAJC6, DNASE1L2, DNASE1L3, DNER, DNTT, DOCK3, DPF1, DPT, DPYSL5, DQX1, DRC1, DRC10, DRGX, DRP2, DSCAM, DSCC1, DTL, DUOX1, DUOX2, DUOXA2, DUSP9, DYDC1, DYDC2, DYNC1I1, DYNLT5, E2F1, E2F2, E2F7, E2F8, EBF2, EBF3, ECEL1, ECM1, ECT2, EDARADD, EDIL3, EEF1A2, EFHC2, EFNA3, EFNB3, EGF, EGFL6, EGR1, EGR2, EGR3, EHD3, ELAVL2, ELFN2, ELOVL3, EME1, EMX1, EN1, EN2, ENPP6, ENTPD3, EPCIP, EPHA10, EPHA2, EPHA5, EPHB1, EPHB2, EPHX4, EPPK1, EPS8L3, ERC2, ERCC6L, ERFE, ERICH4, ERVFRD-1, ERVMER34-1, ERVV-2, ESM1, ESR1, ETV4, EVPL, EVX1, EXO1, EXTL1, EYA1, EZH2, EZHIP, F2RL3, FABP4, FABP6, FAM111B, FAM133A, FAM163B, FAM171A2, FAM178B, FAM180A, FAM3B, FAM81A, FANCB, FANCD2, FANCI, FAP, FATE1, FBN3, FBP1, FBXL16, FBXO43, FBXW10, FBXW10B, FCAR, FCN2, FCN3, FDCSP, FER1L5, FER1L6, FERMT1, FEZF1, FGF17, FGF19, FGF23, FGF4, FHAD1, FIBCD1, FITM1, FLNC, FLVCR1, FMN2, FMO1, FOLR1, FOS, FOSB, FOXD2, FOXE3, FOXH1, FOXJ1, FOXM1, FOXN4, FOXS1, FPR2, FREM2, FRMPD2, FRRS1L, FSTL4, FSTL5, FUT2, FXYD3, FZD10, FZD9, G6PD, GABBR2, GABRA2, GABRA3, GABRD, GABRE, GABRG2, GABRQ, GABRR1, GABRR3, GAD1, GAGE1, GAGE2A, GAL, GAL3ST1, GAP43, GAREM2, GAST, GBA3, GBX2, GCG, GCM1, GCNT3, GDAP1L1, GDF10, GDF2, GDF5, GFY, GHR, GHRHR, GINS1, GIP, GJA10, GJB6, GJC1, GLB1L3, GLDN, GLP1R, GLP2R, GLUL, GLYATL1, GMCL2, GMNN, GNAL, GNAO1, GNAZ, GNG4, GNGT1, GP2, GPC2, GPC3, GPHRB, GPM6A, GPR119, GPR158, GPR19, GPR35, GPRIN1, GPSM1, GRIA2, GRID2, GRIK4, GRIN1, GRIN2A, GRIN2B, GRM4, GRM5, GRP, GRPR, GSC, GSDMC, GSTZ1, GTSE1, GTSF1, GUCA2A, GUCY2C, GUCY2D, GXYLT2, GYS2, H1-5, H1-7, H2AC11, H2AC12, H2AC13, H2AC14, H2AC16, H2AC17, H2AC25, H2AC7, H2BC13, H2BC18, H2BC26, H2BC7, H2BC8, H2BC9, H3C12, H3C4, H3C8, H4C14, H4C5, H4C8, HAGHL, HAMP, HAO2, HAPLN1, HASPIN, HAVCR1, HBB, HBE1, HCN2, HDGFL1, HELLS, HES2, HGF, HHIP, HHIPL2, HIGD1B, HJURP, HMGA2, HMGCLL1, HMMR, HMX2, HOXA10, HOXA11, HOXA13, HOXA3, HOXA6, HOXA7, HOXA9, HOXB13, HOXB8, HOXB9, HOXC10, HOXC11, HOXC13, HOXC6, HOXC8, HOXC9, HOXD1, HOXD10, HOXD11, HOXD13, HOXD3, HOXD4, HOXD8, HOXD9, HP, HPDL, HPSE2, HRCT1, HS3ST4, HS3ST5, HS6ST2, HSD17B13, HSF2BP, HSPB3, HTR1D, HTR2C, HTR3A, HTR3B, IBSP, ICAM5, IFITM5, IGDCC3, IGDCC4, IGF2BP1, IGF2BP2, IGF2BP3, IGFALS, IGFL2, IGSF1, IGSF3, IL17B, IL17D, IL1RAP, IL1RAPL2, IL1RN, IL33R, IL40, ILDR2, INAVA, INHA, INMT, INPP5J, INS-IGF2, INSL6, INSRR, IQGAP3, IRX3, IRX6, ISL2, ISM2, ISX, ITLN1, ITPKA, KASH5, KBTBD11, KCNC1, KCNC2, KCNE5, KCNF1, KCNG3, KCNH2, KCNH4, KCNH5, KCNH6, KCNJ6, KCNJ9, KCNK12, KCNK9, KCNN1, KCNN2, KCNQ3, KCNU1, KCP, KDM8, KIF11, KIF14, KIF15, KIF18A, KIF18B, KIF19, KIF1A, KIF20A, KIF23, KIF2C, KIF4A, KIF5A, KIFC1, KIRREL2, KISS1R, KLHDC8A, KLHL34, KLHL38, KLK13, KLK15, KLK2, KLK3, KLK4, KPNA7, KREMEN2, KRT12, KRT17, KRT20, KRT23, KRT85, KRT86, KRTAP1-1, KRTAP5-1, KRTAP5-5, KRTAP5-7, LAMA3, LCAT, LCN2, LCNL1, LDLRAD1, LEF1, LENEP, LGALS14, LGI1, LGI3, LGR5, LHFPL4, LHX2, LHX3, LHX4, LIFR, LILRA5, LIN28A, LIN28B, LINGO1, LIX1, LKAAEAR1, LMO1, LOXHD1, LPA, LPAR3, LPAR4, LPL, LRAT, LRFN2, LRRC1, LRRC19, LRRC26, LRRC52, LRRC55, LRRN3, LUZP2, LUZP4, LVRN, LY6E, LY6H, LY6K, LYG2, LYPD1, LYPD8, LYVE1, LYZ, MAD2L1, MAEL, MAFA, MAG, MAGEA1, MAGEA10, MAGEA11, MAGEA12, MAGEA3, MAGEA4, MAGEA6, MAGEA8, MAGEB1, MAGEB16, MAGEB17, MAGEB2, MAGEB6, MAGEC1, MAGEC2, MAGEC3, MAMSTR, MAP7D2, MAPK12, MAPK8IP2, MAPT, MARCHF4, MARCO, MATN3, MCCD1, MCF2L2, MCIDAS, MCM10, MCM2, MCOLN3, MDFI, MDGA2, MDK, MELK, MEP1A, MESP2, MFSD2A, MGAM2, MIOX, MISP, MKI67, MKRN3, MMP10, MMP11, MMP12, MMP13, MMP3, MMP9, MND1, MNS1, MNX1, MOGAT2, MPZ, MRAP2, MRLN, MRO, MS4A10, MS4A3, MS4A8, MSC, MSH4, MSH5, MSI1, MT1E, MT1F, MT1G, MT1H, MT1HL1, MT1M, MT1X, MT2A, MT3, MTFR2, MTNR1B, MTUS2, MUC13, MUC15, MUC2, MUC5B, MUCL1, MXD3, MYADML2, MYBL2, MYBPC1, MYBPHL, MYCN, MYEF2, MYH1, MYH13, MYH2, MYH4, MYH8, MYMX, MYO18B, MYO1A, MYOM2, NAA11, NALF2, NANOGP8, NANOS1, NAT2, NAV3, NCAPG, NCAPH, NDC80, NDST3, NEB, NEIL3, NEK2, NELL1, NETO1, NETO2, NGFR, NHLH2, NKAIN2, NKD1, NKPD1, NKX1-2, NKX2-2, NKX2-5, NKX3-2, NLRP4, NMB, NNMT, NOL4, NOTCH3, NOTUM, NOX4, NPFFR2, NPHS1, NPPB, NPTX1, NPY1R, NQO1, NR0B1, NR4A1, NR4A3, NR5A1, NRCAM, NRG2, NRSN1, NRXN1, NT5DC2, NTF3, NTM, NTMT2, NTS, NUDT10, NUF2, NUSAP1, NWD2, NXF3, NXPH4, OCA2, ODAM, OIP5, OIT3, OLFM3, OLFML2A, OLFML2B, ONECUT3, OPN4, OPRPN, OR13A1, OR1F1, OR2B6, OR2H1, OR2I1, OR51B5, OR51E1, OR51E2, OR56A3, OR8A1, OR8G5, ORC1, ORC6, OSR2, OTOG, OTOP3, OTX1, OVOL1, P2RX2, P2RY12, P2RY4, PACSIN1, PADI1, PADI3, PADI4, PAEP, PAGE1, PAGE2, PAGE2B, PAGE4, PAGE5, PAMR1, PANX3, PARPBP, PAX3, PBK, PCARE, PCDHA1, PCDHA2, PCDHB2, PCDHB8, PCDHGA1, PCK1, PCLAF, PCP4, PCSK1N, PCSK2, PDE1C, PDIA2, PDZK1IP1, PDZRN4, PEG10, PGC, PGLYRP1, PHACTR3, PHEX, PHLDA1, PHYHIPL, PI15, PI3, PIF1, PIMREG, PIP, PITPNM3, PITX1, PITX2, PKD1L2, PKMYT1, PLA2G4F, PLAC8, PLCH2, PLEKHG4, PLEKHG4B, PLEKHS1, PLGLB2, PLK1, PLK4, PLK5, PLPP2, PLPP4, PLPPR4, PLVAP, PLXDC1, PMFBP1, PNCK, PNMA3, PNMA5, PNMA6F, PODXL2, POLQ, POPDC3, POU2AF3, POU3F2, PPBP, PPEF1, PPFIA4, PPP1R14C, PPP1R14D, PPP1R1B, PPP2R2C, PPP4R3C, PRAC2, PRAME, PRAMEF11, PRAMEF15, PRAMEF4, PRAMEF7, PRAMEF8, PRAMEF9, PRC1, PRDM7, PRDM9, PRND, PROK1, PROK2, PROKR1, PRR11, PRR36, PRRG3, PRRX1, PRRX2, PRSS1, PRSS2, PRSS56, PSAPL1, PSCA, PSORS1C1, PTF1A, PTGES, PTGFR, PTGS2, PTH1R, PTH2R, PTHLH, PTK7, PTP4A3, PTPRN, PTTG1, PVALB, PVALEF, PXDNL, PYCR1, PYDC1, PZP, RAB3B, RACGAP1, RAD51, RAD51AP1, RAD54L, RANBP3L, RASD2, RASGEF1A, RASGRF1, RASL12, RBM24, RBP2, RCAN1, RCOR2, RCVRN, RD3L, RDH16, RDH8, RDM1, RECQL4, REEP2, REG1A, REG1B, REG3A, REG3G, RET, RETNLB, RETREG1, RFLNA, RFPL1, RFPL4B, RFX6, RFX8, RGS20, RGS9BP, RGSL1, RHBDL3, RHBG, RHO, RHOXF2, RHOXF2B, RIBC2, RIMS2, RIPOR3, RIPPLY2, RLN3, RND3, RNF157, RNF17, RNF183, RNF224, RNFT2, ROBO1, ROS1, RPL10L, RPRM, RPRML, RPS6KL1, RRM2, RSPO3, RTBDN, RTKN2, RTL1, RTL9, RUMY2, RUMY3, RUMY4, RXFP4, S100A12, S100A3, S100P, SAA1, SAA2, SAA2-SAA4, SACK1D, SAGE1, SAPCD1, SAPCD2, SAXO5, SBK3, SBSN, SCG2, SCGB1A1, SCGB1D2, SCGB2A1, SCGB2A2, SCGB3A1, SCGN, SCN1A, SCN4A, SCRT1, SCX, SEMA5B, SEPTIN14, SEPTIN3, SERPINA12, SERPINB11, SERPINE1, SERPINI2, SEZ6, SEZ6L2, SFN, SFRP1, SFRP4, SGO1, SGO2, SH2D4B, SH3GL3, SHCBP1, SHISA2, SHISA8, SHOX2, SI, SIGLEC11, SIGLEC7, SIX1, SIX2, SIX3, SIX4, SKA1, SKA3, SLC12A1, SLC17A8, SLC22A1, SLC22A10, SLC22A11, SLC22A12, SLC22A31, SLC22A6, SLC22A8, SLC25A47, SLC26A3, SLC26A6, SLC27A6, SLC2A5, SLC30A2, SLC30A3, SLC30A8, SLC34A3, SLC38A8, SLC44A5, SLC4A11, SLC4A3, SLC51B, SLC5A11, SLC5A7, SLC6A11, SLC6A14, SLC6A15, SLC6A2, SLC6A3, SLC6A7, SLC6A8, SLC6A9, SLC7A10, SLC7A11, SLC9A3, SLCO1B3, SLCO1C1, SLCO6A1, SLITRK1, SLITRK3, SLITRK6, SLN, SMC1B, SMIM31, SMIM32, SMIM43, SMIM45, SMKR1, SMPX, SNAP91, SNCG, SOAT2, SOCS2, SOCS3, SOHLH1, SOHLH2, SORCS3, SOSTDC1, SOX11, SOX2, SOX21, SP5, SP6, SP8, SPAG6, SPARCL1, SPATA21, SPATA22, SPATA31C2, SPATA31D1, SPATC1L, SPC24, SPC25, SPHK1, SPINK1, SPINK4, SPINK5, SPMIP1, SPMIP9, SPOCD1, SPOCK1, SPP1, SPSB4, SPTA1, SRARP, SRD5A2, SRPX, SRRM3, SRRM4, SST, SSTR3, SSTR5, SSUH2, SSX1, SSX2B, SSX3, SSX5, ST6GAL2, ST6GALNAC5, ST8SIA6, STAB2, STAC2, STEAP1B, STIL, STMN1, STMND1, STRA6, STRA8, STRC, STRIP2, STRIT1, STXBP5L, SULT1C2, SULT1C3, SULT4A1, SYN3, SYT10, SYT3, SYT5, SYT8, SYT9, TAC3, TACC3, TAFA4, TAGLN3, TAL2, TBX20, TBX4, TCF15, TCF19, TCF24, TCIM, TDRD5, TECRL, TEDC2, TEDDM1, TERT, TESC, TESMIN, TEX11, TEX19, TEX22, TEX26, TFAP2A, TFDP3, TFPI2, TGIF2LX, TGM3, TGM4, TH, THBS4, THY1, TICRR, TIGD3, TIMD4, TINAG, TK1, TLCD3B, TLDC2, TLX1, TLX2, TM4SF20, TMC2, TMC5, TMC7, TMEM132A, TMEM145, TMEM150B, TMEM151B, TMEM163, TMEM178B, TMEM26, TMEM266, TMEM278, TMEM52B, TMEM61, TMEM72, TMIGD1, TMPRSS15, TNFRSF19, TNFRSF4, TNNC1, TNNI3, TNNT1, TNNT2, TNP1, TOP2A, TP73, TPBGL, TPPP2, TPTE, TPX2, TRAIP, TRAM1L1, TREML4, TRIB1, TRIM16, TRIM17, TRIM31, TRIM45, TRIM50, TRIM54, TRIM7, TRIM71, TRIP13, TROAP, TRPC6, TRPM5, TSLP, TSPAN5, TSPO2, TTC36, TTC39A, TTK, TUBA3C, TUBAL3, TUBB3, TUBB4A, TYRP1, UBD, UBE2C, UBE2T, UBE2U, UBL4B, UCHL1, UCN2, UGT1A10, UGT2B11, UHRF1, UNC13A, UNC5A, UNC5D, UPK1A, UPK2, UPK3A, UROC1, USH1C, USH1G, UTS2R, VASH2, VAX2, VCX, VCX3A, VCX3B, VEGFD, VIPR1, VSIG1, VSIG10L, VSX1, WDR38, WDR62, WDR76, WIF1, WNK4, WNT3A, XAGE5, XKR3, XRCC2, ZBED2, ZCCHC12, ZFP36, ZIC2, ZIC4, ZIC5, ZIM2, ZNF280A, ZNF296, ZNF300, ZNF385D, ZNF492, ZNF534, ZNF541, ZNF556, ZNF560, ZNF648, ZNF676, ZNF679, ZNF681, ZNF695, ZNF716, ZNF722, ZNF723, ZNF728, ZNF729, ZNF730, ZNF735, ZNF883, ZNF98, ZNF99, ZP1, ZPBP, ZWINT

Column: 12920_2023_1558_MOESM1_ESM.xlsx-Sheet1-Unnamed_1
Caption: The overall process of the study is shown in Fig. **1**  Additional file 1: Table S1. Difference analysis between normal and tumor groups of LIHC
Genes (1587): AADAT, ABCB5, ACAN, ACKR5, ACP4, ACSBG2, ACSL4, ACSM3, ACTL8, ACTN2, ADAM11, ADAM23, ADAMDEC1, ADAMTS13, ADAMTS16, ADAMTS18, ADAMTS20, ADCY8, ADGRB2, ADGRE1, ADGRG4, ADGRG7, ADH4, ADIG, ADM2, ADRA1A, ADRA1D, ADRA2B, ADRA2C, AFF2, AFP, AGBL4, AGR2, AIRE, AKAP14, AKR1B10, AKR1B15, ALDH3A1, ALOX15B, ALPI, ALPK3, ALX1, ALX3, AMBN, AMH, AMHR2, AMPD1, ANGPTL6, ANKFN1, ANKRD30A, ANKRD33, ANKRD34B, ANKRD55, ANKRD65, ANKRD7, ANKS1B, ANLN, ANO2, AOC1, AP1M2, APELA, APLN, APLP1, APOF, AQP10, AQP8, ARFGEF3, ARHGAP11A, ARHGAP40, ARHGEF39, ARID3A, ARX, ASB15, ASB16, ASCL5, ASF1B, ASIC1, ASPG, ASPHD1, ASPM, ASPNAT, ATP13A4, ATP4A, ATP6V0D2, AURKA, AURKB, AVPR1A, AXIN2, B3GALT1, B4GALNT1, B4GALNT2, B4GALNT4, BAIAP2L2, BANF2, BCAN, BCAS1, BCO2, BDKRB1, BECN2, BEST4, BEX2, BFSP2, BHLHA9, BICDL1, BIRC5, BLM, BMP10, BMP5, BMP7, BMPER, BNIP5, BPIFA1, BPIFA2, BPIFB2, BPIFB4, BPIFB6, BRDT, BRINP3, BRSK2, BSND, BTNL3, BTNL8, BUB1, BUB1B, C12orf56, C12orf75, C14orf180, C19orf67, C19orf81, C1QL1, C1QL4, C1QTNF3, C20orf144, C20orf204, C21orf58, C4orf54, C5orf34, C5orf46, C5orf58, C7, C9, C9orf57, CA10, CA12, CA4, CA8, CA9, CABYR, CACNA1B, CACNA1E, CACNA1G, CACNA1I, CACNA1S, CACNB4, CACNG1, CACNG4, CAGE1, CALCA, CALN1, CALY, CAMK2N2, CAMKV, CAP2, CAPN11, CAPN13, CAPN14, CAPN8, CAPN9, CARD18, CASKIN1, CASP14, CBX2, CBY2, CCBE1, CCDC170, CCDC185, CCDC187, CCDC196, CCDC197, CCDC28B, CCDC78, CCDC92B, CCKBR, CCL23, CCL25, CCL26, CCN1, CCNA2, CCNB1, CCNB2, CCNE1, CCNE2, CCNF, CCNO, CCR3, CD109, CD24, CD34, CD5L, CDC20, CDC20B, CDC25A, CDC25C, CDC45, CDC6, CDC7, CDCA2, CDCA3, CDCA5, CDCA7, CDCA8, CDH10, CDH12, CDH13, CDH16, CDH17, CDH18, CDH19, CDH22, CDH24, CDH7, CDH8, CDH9, CDK1, CDK5R2, CDKN2A, CDKN2C, CDKN3, CDT1, CDX2, CEACAM20, CEACAM5, CEACAM7, CEL, CELA3A, CELA3B, CELF3, CELSR3, CEMIP, CEND1, CENPA, CENPE, CENPF, CENPI, CENPK, CENPL, CENPM, CENPU, CENPW, CEP55, CERS1, CETP, CFAP107, CFAP144, CFAP276, CFAP61, CFP, CHAF1B, CHD9NB, CHGA, CHGB, CHODL, CHP2, CHRM2, CHRNA3, CHRNB4, CHRND, CHST5, CHST6, CIB3, CIP2A, CKAP2L, CKB, CKMT1A, CKMT1B, CLCN1, CLCNKA, CLDN18, CLDN19, CLEC1B, CLEC2L, CLEC4G, CLEC4M, CLPS, CLPSL2, CLSPN, CLTRN, CLVS1, CLVS2, CMKLR2, CNDP1, CNFN, CNGB3, CNNM1, CNR1, CNTNAP4, CNTNAP5, COCH, COL11A1, COL15A1, COL22A1, COL24A1, COL25A1, COL2A1, COL6A6, COL7A1, COL9A1, COLEC10, COLEC12, COMP, CORIN, COX4I2, COX7B2, COXFA4L2, COXFA4L3, CPA1, CPA2, CPA5, CPA6, CPEB3, CPED1, CPLX2, CPNE7, CPXM1, CR1, CRABP1, CREG2, CRHBP, CRIP3, CRIPTO, CRIPTO3, CRISP2, CRLF2, CRYBA2, CRYBG2, CSAG1, CSAG2, CSAG3, CSF3, CSMD1, CSMD2, CSMD3, CSN2, CSPG4, CSPG5, CSRNP1, CST1, CST2, CST4, CSTL1, CT47B1, CT55, CT83, CTAG2, CTHRC1, CTNNA2, CTNNA3, CTNND2, CTSV, CTXN1, CWH43, CXCL12, CXCL14, CXCL17, CXCR1, CXCR2, CYP17A1, CYP19A1, CYP1A2, CYP26A1, CYP2B6, CYP2C19, CYP2C8, CYP2W1, CYP39A1, CYP4A11, CYP4A22, DACH1, DACH2, DAND5, DAPL1, DBH, DCAF12L2, DCAF4L1, DCAF4L2, DCAF8L1, DCAF8L2, DCC, DCN, DCST1, DCX, DDN, DDX53, DEFA3, DEFB132, DEPDC1, DEPDC1B, DGKI, DGKK, DHRS7C, DIAPH3, DIO2, DIPK2B, DIRAS1, DIRAS3, DISP3, DKK1, DKK4, DLGAP5, DLK1, DLL3, DLX1, DLX2, DLX3, DLX4, DLX5, DLX6, DMBT1, DMBX1, DMC1, DMKN, DNAH12, DNAH8, DNAJC5G, DNAJC6, DNASE1L2, DNASE1L3, DNER, DNTT, DOCK3, DPF1, DPT, DPYSL5, DQX1, DRC1, DRC10, DRGX, DRP2, DSCAM, DSCC1, DTL, DUOX1, DUOX2, DUOXA2, DUSP9, DYDC1, DYDC2, DYNC1I1, DYNLT5, E2F1, E2F2, E2F7, E2F8, EBF2, EBF3, ECEL1, ECM1, ECT2, EDARADD, EDIL3, EEF1A2, EFHC2, EFNA3, EFNB3, EGF, EGFL6, EGR1, EGR2, EGR3, EHD3, ELAVL2, ELFN2, ELOVL3, EME1, EMX1, EN1, EN2, ENPP6, ENTPD3, EPCIP, EPHA10, EPHA2, EPHA5, EPHB1, EPHB2, EPHX4, EPPK1, EPS8L3, ERC2, ERCC6L, ERFE, ERICH4, ERVFRD-1, ERVMER34-1, ERVV-2, ESM1, ESR1, ETV4, EVPL, EVX1, EXO1, EXTL1, EYA1, EZH2, EZHIP, F2RL3, FABP4, FABP6, FAM111B, FAM133A, FAM163B, FAM171A2, FAM178B, FAM180A, FAM3B, FAM81A, FANCB, FANCD2, FANCI, FAP, FATE1, FBN3, FBP1, FBXL16, FBXO43, FBXW10, FBXW10B, FCAR, FCN2, FCN3, FDCSP, FER1L5, FER1L6, FERMT1, FEZF1, FGF17, FGF19, FGF23, FGF4, FHAD1, FIBCD1, FITM1, FLNC, FLVCR1, FMN2, FMO1, FOLR1, FOS, FOSB, FOXD2, FOXE3, FOXH1, FOXJ1, FOXM1, FOXN4, FOXS1, FPR2, FREM2, FRMPD2, FRRS1L, FSTL4, FSTL5, FUT2, FXYD3, FZD10, FZD9, G6PD, GABBR2, GABRA2, GABRA3, GABRD, GABRE, GABRG2, GABRQ, GABRR1, GABRR3, GAD1, GAGE1, GAGE2A, GAL, GAL3ST1, GAP43, GAREM2, GAST, GBA3, GBX2, GCG, GCM1, GCNT3, GDAP1L1, GDF10, GDF2, GDF5, GFY, GHR, GHRHR, GINS1, GIP, GJA10, GJB6, GJC1, GLB1L3, GLDN, GLP1R, GLP2R, GLUL, GLYATL1, GMCL2, GMNN, GNAL, GNAO1, GNAZ, GNG4, GNGT1, GP2, GPC2, GPC3, GPM6A, GPR119, GPR158, GPR19, GPR35, GPRIN1, GPSM1, GRIA2, GRID2, GRIK4, GRIN1, GRIN2A, GRIN2B, GRM4, GRM5, GRP, GRPR, GSC, GSDMC, GSTZ1, GTSE1, GTSF1, GUCA2A, GUCY2C, GUCY2D, GXYLT2, GYS2, H1-5, H1-7, H2AC11, H2AC12, H2AC13, H2AC14, H2AC16, H2AC17, H2AC25, H2AC7, H2BC13, H2BC18, H2BC26, H2BC7, H2BC8, H2BC9, H3C12, H3C4, H3C8, H4C14, H4C5, H4C8, HAGHL, HAMP, HAO2, HAPLN1, HASPIN, HAVCR1, HBB, HBE1, HCN2, HDGFL1, HELLS, HES2, HGF, HHIP, HHIPL2, HIGD1B, HJURP, HMGA2, HMGCLL1, HMMR, HMX2, HOXA10, HOXA11, HOXA13, HOXA3, HOXA6, HOXA7, HOXA9, HOXB13, HOXB8, HOXB9, HOXC10, HOXC11, HOXC13, HOXC6, HOXC8, HOXC9, HOXD1, HOXD10, HOXD11, HOXD13, HOXD3, HOXD4, HOXD8, HOXD9, HP, HPDL, HPSE2, HRCT1, HS3ST4, HS3ST5, HS6ST2, HSD17B13, HSF2BP, HSPB3, HTR1D, HTR2C, HTR3A, HTR3B, IBSP, ICAM5, IFITM5, IGDCC3, IGDCC4, IGF2BP1, IGF2BP2, IGF2BP3, IGFALS, IGFL2, IGSF1, IGSF3, IL17B, IL17D, IL1RAP, IL1RAPL2, IL1RN, IL33R, IL40, ILDR2, INAVA, INHA, INMT, INPP5J, INS-IGF2, INSL6, INSRR, IQGAP3, IRX3, IRX6, ISL2, ISM2, ISX, ITLN1, ITPKA, KASH5, KBTBD11, KCNC1, KCNC2, KCNE5, KCNF1, KCNG3, KCNH2, KCNH4, KCNH5, KCNH6, KCNJ6, KCNJ9, KCNK12, KCNK9, KCNN1, KCNN2, KCNQ3, KCNU1, KCP, KDM8, KIF11, KIF14, KIF15, KIF18A, KIF18B, KIF19, KIF1A, KIF20A, KIF23, KIF2C, KIF4A, KIF5A, KIFC1, KIRREL2, KISS1R, KLHDC8A, KLHL34, KLHL38, KLK13, KLK15, KLK2, KLK3, KLK4, KPNA7, KREMEN2, KRT12, KRT17, KRT20, KRT23, KRT85, KRT86, KRTAP1-1, KRTAP5-1, KRTAP5-5, KRTAP5-7, LAMA3, LCAT, LCN2, LCNL1, LDLRAD1, LEF1, LENEP, LGALS14, LGI1, LGI3, LGR5, LHFPL4, LHX2, LHX3, LHX4, LIFR, LILRA5, LIN28A, LIN28B, LINGO1, LIX1, LKAAEAR1, LMO1, LOC102725191, LOC124903372, LOXHD1, LPA, LPAR3, LPAR4, LPL, LRAT, LRFN2, LRRC1, LRRC19, LRRC26, LRRC52, LRRC55, LRRN3, LUZP2, LUZP4, LVRN, LY6E, LY6H, LY6K, LYG2, LYPD1, LYPD8, LYVE1, LYZ, MAD2L1, MAEL, MAFA, MAG, MAGEA1, MAGEA10, MAGEA11, MAGEA12, MAGEA3, MAGEA4, MAGEA6, MAGEA8, MAGEB1, MAGEB16, MAGEB17, MAGEB2, MAGEB6, MAGEC1, MAGEC2, MAGEC3, MAMSTR, MAP7D2, MAPK12, MAPK8IP2, MAPT, MARCHF4, MARCO, MATN3, MCCD1, MCF2L2, MCIDAS, MCM10, MCM2, MCOLN3, MDFI, MDGA2, MDK, MELK, MEP1A, MESP2, MFSD2A, MGAM2, MIOX, MISP, MKI67, MKRN3, MMP10, MMP11, MMP12, MMP13, MMP3, MMP9, MND1, MNS1, MNX1, MOGAT2, MPZ, MRAP2, MRLN, MRO, MS4A10, MS4A3, MS4A8, MSC, MSH4, MSH5, MSI1, MT1E, MT1F, MT1G, MT1H, MT1HL1, MT1M, MT1X, MT2A, MT3, MTFR2, MTNR1B, MTUS2, MUC13, MUC15, MUC2, MUC5B, MUCL1, MXD3, MYADML2, MYBL2, MYBPC1, MYBPHL, MYCN, MYEF2, MYH1, MYH13, MYH2, MYH4, MYH8, MYMX, MYO18B, MYO1A, MYOM2, NAA11, NALF2, NANOS1, NAT2, NAV3, NCAPG, NCAPH, NDC80, NDST3, NEB, NEIL3, NEK2, NELL1, NETO1, NETO2, NGFR, NHLH2, NKAIN2, NKD1, NKPD1, NKX1-2, NKX2-2, NKX2-5, NKX3-2, NLRP4, NMB, NNMT, NOL4, NOTCH3, NOTUM, NOX4, NPFFR2, NPHS1, NPPB, NPTX1, NPY1R, NQO1, NR0B1, NR4A1, NR4A3, NR5A1, NRCAM, NRG2, NRSN1, NRXN1, NT5DC2, NTF3, NTM, NTMT2, NTS, NUDT10, NUF2, NUSAP1, NWD2, NXF3, NXPH4, OCA2, ODAM, OIP5, OIT3, OLFM3, OLFML2A, OLFML2B, ONECUT3, OPN4, OPRPN, OR13A1, OR1F1, OR2B6, OR2H1, OR2I1, OR51B5, OR51E1, OR51E2, OR56A3, OR8A1, OR8G5, ORC1, ORC6, OSR2, OTOG, OTOP3, OTX1, OVOL1, P2RX2, P2RY12, P2RY4, PACSIN1, PADI1, PADI3, PADI4, PAEP, PAGE1, PAGE2, PAGE2B, PAGE4, PAGE5, PAMR1, PANX3, PARPBP, PAX3, PBK, PCARE, PCDHA1, PCDHA2, PCDHB2, PCDHB8, PCDHGA1, PCK1, PCLAF, PCP4, PCSK1N, PCSK2, PDE1C, PDIA2, PDZK1IP1, PDZRN4, PEG10, PGC, PGLYRP1, PHACTR3, PHEX, PHLDA1, PHYHIPL, PI15, PI3, PIF1, PIMREG, PIP, PITPNM3, PITX1, PITX2, PKD1L2, PKMYT1, PLA2G4F, PLAC8, PLCH2, PLEKHG4, PLEKHG4B, PLEKHS1, PLK1, PLK4, PLK5, PLPP2, PLPP4, PLPPR4, PLVAP, PLXDC1, PMFBP1, PNCK, PNMA3, PNMA5, PNMA6F, PODXL2, POLQ, POPDC3, POU2AF3, POU3F2, PPBP, PPEF1, PPFIA4, PPP1R14C, PPP1R14D, PPP1R1B, PPP2R2C, PPP4R3C, PRAC2, PRAME, PRAMEF11, PRAMEF15, PRAMEF4, PRAMEF7, PRAMEF8, PRAMEF9, PRC1, PRDM7, PRDM9, PRND, PROK1, PROK2, PROKR1, PRR11, PRR36, PRRG3, PRRX1, PRRX2, PRSS1, PRSS2, PRSS56, PSAPL1, PSCA, PSORS1C1, PTF1A, PTGES, PTGFR, PTGS2, PTH1R, PTH2R, PTHLH, PTK7, PTP4A3, PTPRN, PTTG1, PVALB, PVALEF, PXDNL, PYCR1, PYDC1, PZP, RAB3B, RACGAP1, RAD51, RAD51AP1, RAD54L, RANBP3L, RASD2, RASGEF1A, RASGRF1, RASL12, RBM24, RBP2, RCAN1, RCOR2, RCVRN, RD3L, RDH16, RDH8, RDM1, RECQL4, REEP2, REG1A, REG1B, REG3A, REG3G, RET, RETNLB, RETREG1, RFPL1, RFPL4B, RFX6, RFX8, RGS20, RGS9BP, RGSL1, RHBDL3, RHBG, RHO, RHOXF2, RHOXF2B, RIBC2, RIMS2, RIPOR3, RIPPLY2, RLN3, RND3, RNF157, RNF17, RNF183, RNF224, RNFT2, ROBO1, ROS1, RPL10L, RPRM, RPRML, RPS6KL1, RRM2, RSPO3, RTBDN, RTKN2, RTL1, RTL9, RUMY2, RUMY3, RUMY4, RXFP4, S100A12, S100A3, S100P, SAA1, SAA2, SAA2-SAA4, SACK1D, SAGE1, SAPCD1, SAPCD2, SAXO5, SBK3, SBSN, SCG2, SCGB1A1, SCGB1D2, SCGB2A1, SCGB2A2, SCGB3A1, SCGN, SCN1A, SCN4A, SCRT1, SCX, SEMA5B, SEPTIN14, SEPTIN3, SERPINA12, SERPINB11, SERPINE1, SERPINI2, SEZ6, SEZ6L2, SFN, SFRP1, SFRP4, SGO1, SGO2, SH2D4B, SH3GL3, SHCBP1, SHISA2, SHISA8, SHOX2, SI, SIGLEC11, SIGLEC7, SIX1, SIX2, SIX3, SIX4, SKA1, SKA3, SLC12A1, SLC17A8, SLC22A1, SLC22A10, SLC22A11, SLC22A12, SLC22A31, SLC22A6, SLC22A8, SLC25A47, SLC26A3, SLC26A6, SLC27A6, SLC2A5, SLC30A2, SLC30A3, SLC30A8, SLC34A3, SLC38A8, SLC44A5, SLC4A11, SLC4A3, SLC51B, SLC5A11, SLC5A7, SLC6A11, SLC6A14, SLC6A15, SLC6A2, SLC6A3, SLC6A7, SLC6A8, SLC6A9, SLC7A10, SLC7A11, SLC9A3, SLCO1B3, SLCO1C1, SLCO6A1, SLITRK1, SLITRK3, SLITRK6, SLN, SMC1B, SMIM31, SMIM32, SMIM43, SMIM45, SMKR1, SMPX, SNAP91, SNCG, SOAT2, SOCS2, SOCS3, SOHLH1, SOHLH2, SORCS3, SOSTDC1, SOX11, SOX2, SOX21, SP5, SP6, SP8, SPAG6, SPARCL1, SPATA21, SPATA22, SPATA31C2, SPATA31D1, SPATC1L, SPC24, SPC25, SPHK1, SPINK1, SPINK4, SPINK5, SPMIP1, SPMIP9, SPOCD1, SPOCK1, SPP1, SPSB4, SPTA1, SRARP, SRD5A2, SRPX, SRRM3, SRRM4, SST, SSTR3, SSTR5, SSUH2, SSX1, SSX2B, SSX3, SSX5, ST6GAL2, ST6GALNAC5, ST8SIA6, STAB2, STAC2, STEAP1B, STIL, STMN1, STMND1, STRA6, STRA8, STRC, STRIP2, STRIT1, STXBP5L, SULT1C2, SULT1C3, SULT4A1, SYN3, SYT10, SYT3, SYT5, SYT8, SYT9, TAC3, TACC3, TAFA4, TAGLN3, TAL2, TBX20, TBX4, TCF15, TCF19, TCF24, TCIM, TDRD5, TECRL, TEDC2, TEDDM1, TERT, TESC, TESMIN, TEX11, TEX19, TEX22, TEX26, TFAP2A, TFDP3, TFPI2, TGIF2LX, TGM3, TGM4, TH, THBS4, THY1, TICRR, TIGD3, TIMD4, TINAG, TK1, TLCD3B, TLDC2, TLX1, TLX2, TM4SF20, TMC2, TMC5, TMC7, TMEM132A, TMEM145, TMEM150B, TMEM151B, TMEM163, TMEM178B, TMEM26, TMEM266, TMEM278, TMEM52B, TMEM61, TMEM72, TMIGD1, TMPRSS15, TNFRSF19, TNFRSF4, TNNC1, TNNI3, TNNT1, TNNT2, TNP1, TOP2A, TP73, TPBGL, TPPP2, TPTE, TPX2, TRAIP, TRAM1L1, TREML4, TRIB1, TRIM16, TRIM17, TRIM31, TRIM45, TRIM50, TRIM54, TRIM7, TRIM71, TRIP13, TROAP, TRPC6, TRPM5, TSLP, TSPAN5, TSPO2, TTC36, TTC39A, TTK, TUBA3C, TUBAL3, TUBB3, TUBB4A, TYRP1, UBD, UBE2C, UBE2T, UBE2U, UBL4B, UCHL1, UCN2, UGT1A10, UGT2B11, UHRF1, UNC13A, UNC5A, UNC5D, UPK1A, UPK2, UPK3A, UROC1, USH1C, USH1G, UTS2R, VASH2, VAX2, VCX, VCX3A, VCX3B, VEGFD, VIPR1, VSIG1, VSIG10L, VSX1, WDR38, WDR62, WDR76, WIF1, WNK4, WNT3A, XAGE5, XKR3, XRCC2, ZBED2, ZCCHC12, ZFP36, ZIC2, ZIC4, ZIC5, ZIM2, ZNF280A, ZNF296, ZNF300, ZNF385D, ZNF492, ZNF534, ZNF541, ZNF556, ZNF560, ZNF648, ZNF676, ZNF679, ZNF681, ZNF695, ZNF716, ZNF722, ZNF723, ZNF728, ZNF729, ZNF730, ZNF735, ZNF883, ZNF98, ZNF99, ZP1, ZPBP, ZWINT

Column: 12920_2023_1558_MOESM2_ESM.xlsx-Sheet1-Table_S2_Univariate_cox_regression_for_DEIGs
Caption: and 50 normal samples in TCGA. According to adjust P < 0.01 and |logFC|> **2**  Additional file 2: Table S2. Univariate cox regression for DEIGs
Genes (28): ADM2, AMHR2, APLN, BIRC5, CCR3, CSPG5, EGF, ESR1, FABP6, GAL, GAST, GDF10, GLP1R, GLP2R, HGF, IL17B, IL17D, IL1RN, KCNH2, LPA, MAPT, MMP9, NR0B1, RBP2, ROBO1, SEMA5B, SPP1, SSTR5

Column: 12920_2023_Article_1558.nxml--Gene
Caption: one normal hepatocyte line (7702) and four HCC cell lines (LM3, 97H, HepG2 and 772**1**)  Primer sequences used for RT-qPCRGAPDHBIRC5CCR3GALGLP1RIL17BMAPTNR0B1
Genes (8): BIRC5, CCR3, GAL, GAPDH, GLP1R, IL17B, MAPT, NR0B1
